Paper: PMC11367146
Source: Rummagene, which extracts columns of genes from supplementary tables. Genes are given as human symbols even where the study used another organism, and not in the table's order.

Column: main.nxml-Table_3-Protein
Genes (7): BCL2 ESR1 FGF2 MAPK1 MMP2 MT-CO2 STAT3

Column: mmc1.xlsx-DEGs_of_GSE55457-Ensembl_ID
Genes (492): AAAS ACP6 ADGRE5 AHSG AICDA ALOX12B ALOX15B AMHR2 ANK1 APLP2 APOA2 AQP4 ARID3B ARPP19 ASAP1 ASH2L ATG4A ATP1A1 ATP8B1 AURKC AVEN B3GAT1 BAHCC1 BCAS3 BHLHE41 BLTP3B BMP2K BORA BRS3 BUD31 C1QA CAMK4 CBY1 CCDC30 CCNH CCNI CD209 CD36 CDH10 CDKL2 CEACAM6 CELSR1 CHPT1 CHRNB2 CHSY1 CLDN16 CLEC1B COG8 COL17A1 COL1A2 COL7A1 COPS4 COX6B1 CPA1 CPED1 CRABP2 CRCP CRYGA CSK CTDSPL CTSB CTSW CUL2 CYP26B1 CYP2W1 DAP3 DCTN2 DCTN4 DDOST DHX29 DIAPH2 DKK3 DMTN DNALI1 DOCK3 DROSHA DSC2 DSN1 EDA EFNB1 EIF4EBP1 ELAVL4 ELMO3 EMC3 ENTPD5 EPB41L4A EPOR EPS8L2 ERAP1 EVI2B EXOSC10 EZR F13A1 F5 F9 FAM13B FAM162A FASLG FBXL18 FBXO34 FBXO4 FDX1 FHIT FLI1 FMO5 FOLR2 FST FTSJ1 GADD45B GALK1 GDF15 GFPT1 GIMAP4 GLCE GMDS GNAT3 GNE GNG10 GOLGA5 GP2 GPC5 GPR3 GPR88 GRHPR GSTCD GTF3C4 HAAO HAPLN2 HAUS2 HBE1 HDAC1 HDAC4 HECA HEPH HESX1 HMGB1 HOMER3 HOXB6 HOXB9 HSD17B2 HYAL4 IDO1 IFI44L IFRD2 IGFLR1 IGLL5 IL26 ITGAM ITGB1BP2 ITM2A ITPKB JAM2 KAT2B KAZN KCNH1 KIAA0232 KLHL28 KLRC3 KLRD1 KPNA1 KRT15 KRT16 KSR1 LAMC1 LANCL2 LATS1 LCAT LCT LDLRAP1 LGALS13 LIN28A LIN7C LIPF LMAN1 LMCD1 LONRF3 LPCAT3 LPXN LRCH3 LRIG1 LUC7L3 MACROD1 MAG MAGEA8 MAN2C1 MAP3K8 MARCO MAU2 MCM7 MEOX2 METAP1 MFAP3 MKI67 MKKS MKRN3 MLX MMP19 MOCS2 MOCS3 MORF4L2 MPPED1 MPV17 MRPL18 MRPS10 MRPS17 MS4A12 MS4A6A MTA1 MTMR2 MUC13 NAA50 NASP NFATC1 NMBR NMNAT2 NMRK1 NMT2 NOC3L NOTCH1 NPY5R NR5A1 NRAP NRG1 NRN1 OAT OBP2A OGFOD3 OPRK1 OR1D5 ORM2 OSM OSR2 OTUD4 OXSM P2RY13 P2RY4 P4HTM PA2G4 PAEP PAK2 PALS2 PASK PBX3 PCBP1 PCDHGA3 PCLO PDE4B PDGFC PDLIM1 PDPK1 PDSS2 PFDN2 PGAM1 PGAP2 PHB1 PHC3 PHF20 PHLDB1 PHTF1 PIEZO2 PIGB PIGF PIGO PITX1 PIWIL2 PKNOX1 PLAA PLVAP PML PMP22 POC1B-GALNT4 POLD2 POLD3 POLL POLQ POLR2D POLR2J POMC POP7 PPBP PPCS PPM1A PPP2CA PRDX4 PREPL PRG4 PRICKLE3 PRIM1 PRKAA1 PRKCA PRKCB PRPH2 PRPS1 PRR11 PRR5 PRRX1 PSG2 PSG4 PSG9 PSMA4 PSMA5 PSMD1 PSMD4 PSMG2 PSRC1 PSTPIP2 PTCH2 PTGER4 PTGES PTGES3L-AARSD1 PTGIR PTH2R PTK7 PTPN6 PTPRT PUS1 PUS3 PYGM PYHIN1 QPRT R3HCC1L R3HDM1 RAB11FIP1 RAB11FIP2 RAB13 RAB1A RAB21 RAB27B RAB3GAP2 RABIF RAD23A RAD9A RAI14 RALGAPB RALYL RAP2A RAPGEF3 RAPGEFL1 RARB RAX RBBP7 RBBP8 RBM12 RBM14-RBM4 RBM23 RC3H2 RCBTB2 RCOR3 RDH11 RECK RECQL5 RGL1 RGS1 RGS11 RGS7 RHOQ RIMS3 RIPK2 RITA1 RLIM RLN1 RMDN1 RNASE3 RNF125 RNF24 RNGTT ROBO4 RPL10L RPS27L RPS3 RPS6KA5 RRS1 RS1 RYBP RYR2 S100A13 SAMD4A SAP18 SAP30 SCAMP5 SCN1B SCN2A SDHC SEC13 SEL1L SEMA6B SERPINB3 SFTPB SHB SHMT2 SHOX2 SLC15A3 SLC17A1 SLC17A2 SLC17A3 SLC17A6 SLC22A4 SLC23A2 SLC25A16 SLC25A20 SLC2A14 SLC2A3 SLC2A8 SLC34A2 SLC35B1 SLC35D2 SLC35F5 SLC39A8 SLC43A3 SLC4A10 SLC4A4 SLC5A3 SLC5A4 SLC6A1 SMR3B SMYD5 SOS2 SPARC SSRP1 STK17B SYNDIG1 TACSTD2 TCTA TFDP3 TFPI THSD7A TIMP3 TLL2 TMPRSS11D TNNI1 TNNT2 TP53AIP1 TPM3 TPR TRAK1 TRHDE TRIB3 TRIM25 TRIM3 TRIM36 TRIM66 TRIM68 TRNAU1AP TRPA1 TRPM6 TSPAN32 TSPYL2 TSR2 TTC1 TTC13 TTC38 TUBA1C TUBA3D UBA3 UBE2J1 UBL3 UBQLN2 UBR4 UCHL5 UCKL1 ULK2 UMOD UNC45A UPF3A USE1 USP34 UST VASH2 VAV3 VDAC3 VHL VPS16 VPS26A VPS33B VWA1 VWA8 VWF WAPL WBP1L WDR25 WDR48 WDTC1 WNT16 WNT2B XAF1 ZFAND5 ZNF354A ZNF358 ZNF529 ZNF652 ZNF816-ZNF321P ZRSR2

Column: mmc1.xlsx-DEGs_of_GSE55457-Gene_Symbol
Genes (521): AAAS ACP6 ADGRE5 AHSG AICDA ALOX12B ALOX15B AMHR2 ANK1 APLP2 APOA2 AQP4 ARID3B ARPP19 ASAP1 ASH2L ATG4A ATP1A1 ATP8B1 AURKC AVEN B3GAT1 BAHCC1 BCAS3 BHLHE41 BLTP3B BMP2K BORA BRS3 BUD31 C1QA CACFD1 CAMK4 CBY1 CCDC30 CCNH CCNI CD209 CD36 CDH10 CDKL2 CDKN1C CEACAM6 CEACAM7 CELSR1 CHPT1 CHRNB2 CHSY1 CLDN16 CLEC1B COG8 COL17A1 COL1A2 COL7A1 COPS4 COX6B1 CPA1 CPED1 CRABP2 CRCP CRYGA CSK CTDSPL CTSB CTSW CUL2 CYP26B1 CYP2W1 DAP3 DCTN2 DCTN4 DDOST DDX24 DHX29 DIAPH2 DKK3 DMTN DNALI1 DOCK3 DROSHA DSC2 DSN1 DUSP14 EDA EFNB1 EIF4EBP1 ELAVL4 ELMO3 EMC3 ENTPD5 EPB41L4A EPOR EPS8L2 ERAP1 EVI2B EXOSC10 EZR F13A1 F5 F9 FAM13B FAM162A FASLG FBXL18 FBXO34 FBXO4 FDX1 FHIT FLI1 FMO5 FOLR2 FST FTSJ1 GADD45B GALK1 GATA4 GCGR GDF15 GFPT1 GIMAP4 GLCE GMDS GNAT3 GNE GNG10 GOLGA5 GP2 GPC5 GPR3 GPR88 GRHPR GSTCD GTF3C4 HAAO HAPLN2 HAUS2 HBE1 HDAC1 HDAC4 HECA HEPH HESX1 HLA-DRB1 HMGB1 HNRNPL HOMER3 HOXB6 HOXB9 HSD17B2 HYAL4 IDO1 IFI44L IFRD2 IGFLR1 IGLL5 IL26 ITGAM ITGB1BP2 ITM2A ITPKB JAM2 KAT2B KAZN KCNH1 KIAA0232 KLHL28 KLRC3 KLRD1 KPNA1 KRT15 KRT16 KSR1 LAMC1 LANCL2 LATS1 LCAT LCT LDLRAP1 LGALS13 LILRA1 LIN28A LIN7C LIPF LMAN1 LMCD1 LONRF3 LPCAT3 LPXN LRCH3 LRIG1 LUC7L3 MACROD1 MAG MAGEA8 MAN2C1 MAP3K8 MARCO MAU2 MCM7 MEOX2 METAP1 MFAP3 MICA MKI67 MKKS MKRN3 MLX MMP11 MMP19 MOCS2 MOCS3 MORF4L2 MPPED1 MPV17 MRPL18 MRPS10 MRPS17 MS4A12 MS4A6A MSRA MTA1 MTMR2 MUC13 NAA50 NASP NCR3 NDUFA6 NFATC1 NMBR NMNAT2 NMRK1 NMT2 NOC3L NOTCH1 NPY5R NR5A1 NRAP NRG1 NRN1 OAT OBP2A OGFOD3 OPRK1 OR1D5 ORM2 OSM OSR2 OTUB2 OTUD4 OXSM P2RY13 P2RY4 P4HTM PA2G4 PADI1 PADI4 PAEP PAK2 PASK PBX3 PCBP1 PCDHGA3 PCLO PDE4B PDGFC PDLIM1 PDPK1 PDSS2 PFDN2 PGAM1 PGAP2 PHB1 PHC3 PHF20 PHLDB1 PHTF1 PIEZO2 PIGB PIGF PIGO PITX1 PIWIL2 PKNOX1 PLAA PLVAP PML PMP22 POC1B-GALNT4 POLD2 POLD3 POLL POLQ POLR2D POLR2J POMC POP7 PPBP PPCS PPM1A PPP2CA PRAMEF11 PRDX4 PREPL PRG4 PRICKLE3 PRIM1 PRKAA1 PRKCA PRKCB PRPF31 PRPH2 PRPS1 PRR11 PRR5 PRRX1 PRSS2 PRSS21 PSG2 PSG4 PSG9 PSMA4 PSMA5 PSMD1 PSMD4 PSME1 PSMG2 PSORS1C1 PSRC1 PSTPIP2 PTCH2 PTGER4 PTGES PTGES3L-AARSD1 PTGIR PTH2R PTK7 PTP4A3 PTPN6 PTPRD PTPRT PUS1 PUS3 PYGM PYHIN1 QPRT R3HCC1L R3HDM1 RAB11FIP1 RAB11FIP2 RAB11FIP3 RAB13 RAB1A RAB21 RAB27B RAB3GAP2 RABIF RAD23A RAD9A RAI14 RALGAPB RALYL RAP2A RAPGEF3 RAPGEFL1 RARB RAX RBBP7 RBBP8 RBM12 RBM14-RBM4 RBM23 RC3H2 RCBTB2 RCOR3 RDH11 RECK RECQL5 RGL1 RGS1 RGS11 RGS7 RHOQ RIMS3 RIPK2 RITA1 RLIM RLN1 RMDN1 RNASE3 RNF125 RNF24 RNGTT ROBO4 RPL10L RPS27L RPS3 RPS6KA5 RRS1 RS1 RYBP RYR2 S100A13 SAMD4A SAP18 SAP30 SCAMP5 SCN1B SCN2A SDHC SEC13 SEL1L SEMA6B SERPINB3 SFTPB SHB SHMT2 SHOX2 SLC15A3 SLC17A1 SLC17A2 SLC17A3 SLC17A6 SLC22A4 SLC23A2 SLC25A16 SLC25A20 SLC2A14 SLC2A3 SLC2A4 SLC2A8 SLC34A2 SLC35B1 SLC35D2 SLC35F5 SLC39A8 SLC43A3 SLC4A10 SLC4A4 SLC5A3 SLC5A4 SLC6A1 SMR3B SMYD5 SOS2 SPARC SSRP1 STK17B SYNDIG1 TACSTD2 TCTA TFDP3 TFPI THSD7A TIMP3 TLL2 TMPRSS11D TNNI1 TNNT2 TP53AIP1 TPM3 TPR TRAK1 TRHDE TRIB3 TRIM25 TRIM3 TRIM36 TRIM66 TRIM68 TRNAU1AP TRPA1 TRPM6 TSPAN32 TSPYL2 TSR2 TTC1 TTC13 TTC38 TUBA1C TUBA3D UBA3 UBE2J1 UBL3 UBQLN2 UBR4 UCHL5 UCKL1 ULK2 UMOD UNC45A UPF3A USE1 USP34 UST VASH2 VAV3 VDAC3 VHL VPS16 VPS26A VPS33B VWA1 VWA8 VWF WAPL WBP1L WDR25 WDR48 WDTC1 WNT16 WNT2B XAF1 YWHAE ZFAND5 ZNF117 ZNF354A ZNF358 ZNF529 ZNF652 ZNF816-ZNF321P ZRSR2

Column: mmc1.xlsx-DEGs_GSE12021-Ensembl_ID
Genes (558): AAAS ACP6 AGRP AICDA ALG9 ALOX15B ANK2 ANKFY1 ANXA3 APLP2 APOB AQP5 AQP6 ARHGDIB ARL4A ARSF ASIC2 ASNSD1 ATG2A ATP8B4 AURKC BCAT1 BICC1 BMP5 BORCS8 BRWD1 BSG BTK BZW1 C10orf95 C1D C6orf120 CACNA1H CCDC51 CCNJ CCNK CD38 CDC34 CDH12 CDKN2D CEACAM8 CELSR2 CFAP46 CHGB CHRDL1 CHRNB4 CKS2 CLCA2 CLCC1 COL19A1 COL2A1 COL4A6 COPS6 COX7A2 CPA4 CPM CSF2RA CSN3 CTSB CTSC CTSD CUL3 CYC1 CYP1B1 CYP27B1 CYP2A13 DCTN4 DCTN6 DDR2 DDX3X DFFA DHX32 DIAPH3 DKK3 DMTF1 DMTN DMXL1 DNAJA2 DNASE1L2 DOCK5 DPAGT1 DPY30 DSC2 DSCAM DSCC1 DUSP22 DYNC1H1 EDAR EFNB3 ELF2 ELF5 ELOVL2 EMC7 ENY2 EPB41L4B EPO EPYC ESR2 EVX1 F11 F2R F8 FAAP100 FAM168A FBXL2 FBXO4 FECH FETUB FMR1 FOSB FOXC1 FSTL4 FXYD2 GADD45GIP1 GALNS GARNL3 GATB GCC2 GCLC GDF9 GFRA4 GLG1 GMFB GNB2 GNG5 GOLGA7 GPAA1 GPER1 GPR39 GPRC5B GRB10 GRIA3 GRIP2 GSTM4 GTPBP2 HABP4 HAUS3 HBG2 HBQ1 HDAC6 HDAC9 HEG1 HEXIM1 HMGCR HNRNPU HOXA10 HOXB9 HOXC6 HP1BP3 HPR HSPA14 HTR1A IFIT3 IFT56 IGFBP1 IGSF3 IL2RB INO80B IQSEC1 ITGA8 ITGB1 ITPR2 JMJD4 KCMF1 KCNA1 KCNH6 KIF3A KLHL4 KLRF1 KPNA2 KRT2 KRT36 KYAT1 LAPTM4A LBX1 LCMT2 LDB1 LDB2 LFNG LIM2 LMBRD1 LPIN1 LRIF1 LRP1 LUZP1 LYRM2 MAD1L1 MADCAM1 MADD MAF MAGEA12 MAN2A1 MAP3K2 MAP4 MAX MBD1 MCM6 MCOLN3 MED13L MERTK MFAP4 MGRN1 MICAL3 MINPP1 MIS12 MKNK1 MLEC MLXIPL MMP10 MMP20 MOGS MOK MOSPD3 MPST MPZL1 MRM2 MRPS2 MS4A6A MXD1 MYL7 MYO1E NAALADL1 NCF1 NDUFAF3 NEDD4L NFATC3 NMT2 NNAT NOD2 NOL10 NR0B1 NRDC NRIP1 NRIP3 NUDT11 NUFIP1 NUP133 OAZ3 OGFRL1 OPN1MW3 OPN3 OPRPN OR10H2 OSBP OTOF OVOL2 P3H2 P4HA1 PABPN1 PAEP PAFAH1B2 PAK3 PAMR1 PARM1 PATZ1 PAX2 PCBD1 PCBP4 PCDHGC3 PCNT PDE4D PDE9A PDGFRL PDK2 PDLIM4 PDXK PFKFB1 PFKFB2 PGD PGLYRP4 PHC3 PHF14 PHIP PHYHIP PIGG PIGH PIGL PIGV PIM1 PIWIL2 PKD2L2 PKNOX2 PLAG1 PLXNA2 PMF1 PML PMP2 PNLIP POFUT1 POLE POLR1E POLR2H POLR2L POLR3G POSTN POU1F1 PPEF2 PPIH PPIP5K1 PPM1F PPP1R13L PPP2R1B PPP4C PPP6R3 PRELP PRKAA1 PRKAB2 PRKCD PRKCH PRKD2 PRKDC PRODH2 PROS1 PRPH PRPS1L1 PRPSAP2 PRR13 PRR16 PRRC1 PRRG1 PRSS16 PRSS3 PRSS50 PSG7 PSG9 PSMA1 PSMB10 PSMD13 PSMD9 PSME4 PSPN PSRC1 PTBP2 PTBP3 PTGER3 PTGES3 PTGFR PTGR2 PTGS1 PTH2R PTK2B PTPN1 PTPN13 PTPN3 PTPRB PTPRG PTS PUM2 PVR PXN PYHIN1 PZP QTRT1 QTRT2 RAB11A RAB11FIP5 RAB14 RAB17 RAB22A RAB28 RAB29 RAB3GAP2 RAB40B RABEP2 RAC1 RAG2 RALBP1 RALGPS2 RALY RANBP1 RANBP6 RAP1GAP RAPGEF1 RAPGEFL1 RARG RARRES1 RASSF1 RBBP4 RBFA RBM14-RBM4 RBM22 RBM26 RBM39 RC3H2 RCAN3 RCHY1 RDH8 RDX RECQL5 REEP4 RGL1 RGPD6 RGS11 RGS12 RGS6 RHAG RHBDF1 RHEB RHOBTB3 RHOT2 RIGI RIOK2 RITA1 RLN2 RMND1 RMND5A RNASEH2A RND1 RNF13 RNF34 RNMT ROM1 RPS6KB2 RSF1 RSRP1 RTEL1 RTF1 RTN1 RYR2 S100A13 S100A6 SAMHD1 SAMM50 SAP30 SAR1A SASH1 SCAMP5 SCAP SCAPER SCGB2A2 SCN3A SCN3B SCN4A SDK2 SDR39U1 SEC14L3 SELE SENP2 SERPINB8 SFRP4 SFT2D2 SFTPC SGSM3 SH3GL1 SH3TC2 SHC3 SHROOM2 SLAMF7 SLC16A2 SLC17A7 SLC17A9 SLC18A3 SLC22A3 SLC24A1 SLC25A21 SLC25A22 SLC25A3 SLC25A4 SLC30A5 SLC30A6 SLC33A1 SLC35A3 SLC35D2 SLC35E3 SLC35F5 SLC3A1 SLC43A1 SLC47A1 SLC4A2 SLC4A5 SLC6A11 SLC6A15 SORCS3 SPATA2 SPHK1 SRSF5 SSTR3 STK3 SYNGR4 TACC1 TAF13 TATDN2 TBC1D22A TCEA1 TDRD1 TEK TFG TFR2 TIA1 TLR5 TMEM156 TMEM223 TMSB10 TNFSF13 TOLLIP TOMM20 TPP2 TPSB2 TRANK1 TRIM37 TRIM46 TRIM49C TRIO TRPC4AP TSC2 TSPO TSR3 TSSK2 TST TTC28 TTC4 TTC9 TUBA1B TUBB1 TUBB2B UBA3 UBAP2 UBAP2L UBE2L6 UBE2N UBR5 UBXN1 UFC1 UFL1 UMOD UNC13A UNC50 UNKL USO1 USP46 UTP6 UVRAG VCL VCPIP1 VEGFA VKORC1 VPS41 VPS4A WARS2 WASL WBP11 WDHD1 WDR45B WNT10B WNT6 WNT7A YWHAZ ZFHX2 ZFP36L1 ZNF354A ZNF395 ZNF407 ZNF559-ZNF177 ZNF665 ZNF671 ZNF675 ZNF91 ZSCAN32

Column: mmc1.xlsx-DEGs_GSE12021-Symbol
Genes (592): AAAS ACP6 AGRP AICDA AIF1 ALG9 ALOX15B ANK2 ANKFY1 ANXA3 APLP2 APOB AQP5 AQP6 ARHGDIB ARL4A ARSF ASIC2 ASNSD1 ATG2A ATP8B4 AURKC BCAT1 BICC1 BMP5 BORCS8 BRWD1 BSG BTK BZW1 C10orf95 C1D C6orf120 CACNA1C CACNA1H CCDC51 CCNJ CCNK CD38 CDC34 CDH12 CDKN2D CEACAM8 CELSR2 CFAP46 CHGB CHRDL1 CHRNB4 CKS2 CLCA2 CLCC1 COL19A1 COL2A1 COL4A6 COPS6 COX7A2 CPA4 CPM CRYGD CSF2RA CSN3 CTSB CTSC CTSD CUL3 CYC1 CYP11A1 CYP1B1 CYP27B1 CYP2A13 DCAF15 DCTN4 DCTN6 DDR2 DDX3X DFFA DHX32 DIAPH3 DKK3 DMTF1 DMTN DMXL1 DNAJA2 DNASE1L2 DOCK5 DPAGT1 DPY30 DSC2 DSCAM DSCC1 DUSP22 DYNC1H1 EDAR EFNB3 ELF2 ELF5 ELOVL2 EMC7 ENY2 EPB41L4B EPO EPYC ESR2 EVX1 F11 F2R F8 FAAP100 FAM168A FBXL2 FBXO4 FECH FETUB FLII FMR1 FOSB FOXC1 FSTL4 FXYD2 GADD45GIP1 GALNS GARNL3 GATB GCC2 GCLC GDF9 GFRA4 GLG1 GMFB GNB2 GNG4 GNG5 GOLGA7 GOLGA8N GPAA1 GPER1 GPR39 GPRC5B GRB10 GRIA3 GRIP2 GSTM4 GSTT2 GTPBP2 HABP4 HAUS3 HBG2 HBQ1 HDAC6 HDAC9 HEG1 HEXIM1 HMGCR HNRNPU HOXA10 HOXB9 HOXC6 HP1BP3 HPR HSPA14 HTR1A IFIT3 IFT56 IGFBP1 IGSF3 IL2RB INO80B IQSEC1 ITGA8 ITGB1 ITPR2 JMJD4 KCMF1 KCNA1 KCNH6 KIF3A KLHL4 KLRF1 KPNA2 KRT2 KRT36 KYAT1 LAPTM4A LBX1 LCMT2 LDB1 LDB2 LFNG LGALS7B LILRA3 LILRB2 LIM2 LLGL1 LMBRD1 LPIN1 LRIF1 LRP1 LSP1 LUZP1 LYRM2 MAD1L1 MADCAM1 MADD MAF MAGEA12 MAGI1 MAN2A1 MAP3K2 MAP4 MAX MBD1 MCM6 MCOLN3 MCPH1 MED13L MERTK MFAP4 MGRN1 MICAL3 MINPP1 MIS12 MKNK1 MLEC MLXIPL MMP10 MMP20 MOGS MOK MOSPD3 MPST MPZL1 MRM2 MRPL23 MRPS2 MS4A6A MXD1 MYL7 MYO1E NAALADL1 NCF1 NDUFAF3 NEDD4L NFATC3 NMT2 NNAT NOD2 NOL10 NR0B1 NRDC NRIP1 NRIP3 NUDT11 NUFIP1 NUP133 OAZ3 OGFRL1 OPN1MW3 OPN3 OPRPN OR10H2 OSBP OTOF OTUB2 OVOL2 P3H2 P4HA1 PABPN1 PAEP PAFAH1B2 PAK1IP1 PAK3 PAMR1 PARM1 PATZ1 PAX2 PCBD1 PCBP4 PCDHGC3 PCNT PDE4D PDE9A PDGFRL PDK2 PDLIM4 PDXK PFKFB1 PFKFB2 PGD PGLYRP4 PHC3 PHF14 PHIP PHYHIP PIGG PIGH PIGL PIGV PIM1 PIWIL2 PKD2L2 PKNOX2 PLAG1 PLXNA2 PMF1 PML PMP2 PNLIP POFUT1 POLE POLR1E POLR2H POLR2L POLR3G POSTN POU1F1 PPEF2 PPFIA1 PPIH PPIP5K1 PPM1F PPP1R13L PPP2R1B PPP2R3B PPP4C PPP6R3 PRAMEF2 PRB3 PRELP PRKAA1 PRKAB2 PRKCD PRKCH PRKD2 PRKDC PRODH2 PROS1 PRPH PRPS1L1 PRPSAP2 PRR13 PRR16 PRRC1 PRRG1 PRSS16 PRSS22 PRSS3 PRSS50 PSG7 PSG9 PSMA1 PSMB1 PSMB10 PSMB9 PSMD13 PSMD9 PSME4 PSPN PSRC1 PTBP2 PTBP3 PTGER3 PTGES3 PTGFR PTGR2 PTGS1 PTH2R PTK2B PTPMT1 PTPN1 PTPN13 PTPN3 PTPRB PTPRG PTS PUM2 PVR PXN PYHIN1 PZP QTRT1 QTRT2 RAB11A RAB11FIP3 RAB11FIP5 RAB14 RAB17 RAB22A RAB28 RAB29 RAB3GAP2 RAB40B RABEP2 RAC1 RAG2 RALBP1 RALGPS2 RALY RANBP1 RANBP6 RAP1GAP RAPGEF1 RAPGEFL1 RARG RARRES1 RASSF1 RBBP4 RBFA RBM14-RBM4 RBM22 RBM26 RBM39 RC3H2 RCAN3 RCHY1 RDH8 RDX RECQL5 REEP4 RGL1 RGPD6 RGS11 RGS12 RGS6 RHAG RHBDF1 RHEB RHOBTB3 RHOT2 RIGI RIOK2 RITA1 RLN2 RMND1 RMND5A RNASEH2A RND1 RNF13 RNF34 RNMT ROM1 RPS6KB2 RSF1 RSRP1 RTEL1 RTF1 RTN1 RYR2 S100A13 S100A6 SAMHD1 SAMM50 SAP30 SAR1A SASH1 SCAMP5 SCAP SCAPER SCGB2A2 SCN3A SCN3B SCN4A SDK2 SDR39U1 SEC14L3 SELE SENP2 SERPINB8 SFRP4 SFT2D2 SFTPC SGSM3 SH3GL1 SH3TC2 SHC3 SHROOM2 SLAMF7 SLC16A2 SLC17A7 SLC17A9 SLC18A3 SLC22A3 SLC24A1 SLC25A21 SLC25A22 SLC25A3 SLC25A4 SLC2A6 SLC30A5 SLC30A6 SLC33A1 SLC35A3 SLC35D2 SLC35E3 SLC35F5 SLC37A4 SLC3A1 SLC43A1 SLC47A1 SLC4A2 SLC4A5 SLC6A11 SLC6A15 SORCS3 SPATA2 SPHK1 SRSF5 SSTR3 STK3 SYNGR4 SYNRG TACC1 TAF13 TATDN2 TBC1D22A TCEA1 TDRD1 TEK TFG TFR2 TIA1 TJP1 TLR5 TMEM156 TMEM223 TMSB10 TNFSF13 TOLLIP TOMM20 TPO TPP2 TPSB2 TRANK1 TRIM37 TRIM46 TRIM49C TRIO TRPC4AP TSC2 TSPO TSR3 TSSK2 TST TTC28 TTC4 TTC9 TUBA1B TUBB1 TUBB2B UBA3 UBAP2 UBAP2L UBE2L6 UBE2N UBR5 UBXN1 UFC1 UFL1 UMOD UNC13A UNC50 UNKL USO1 USP46 UTP6 UVRAG VCL VCPIP1 VEGFA VKORC1 VPS41 VPS4A WARS2 WASL WBP11 WDHD1 WDR45B WNT10B WNT6 WNT7A YWHAZ ZFHX2 ZFP36L1 ZNF354A ZNF395 ZNF407 ZNF559-ZNF177 ZNF623 ZNF665 ZNF671 ZNF675 ZNF91 ZSCAN32

Column: mmc1.xlsx-DEGs_GSE55235-Ensembl_ID
Genes (811): A4GALT AAAS AAGAB AAMP ACP1 ACTR6 ADAM11 ADAM17 ADM2 ADO ADORA1 AFG2B AFP AGRN AHCY AHSG AICDA AKAP8L AKAP9 ALAD ALDH3B1 ALDH6A1 ALG5 AMBP ANAPC13 ANAPC15 ANGPT4 ANGPTL2 ANK1 ANKMY2 ANKRD27 ANKRD28 ANKRD36B ANKZF1 ANO1 ANXA5 ANXA8L1 AP4S1 APBA3 APLP2 APOA2 APOC3 APOH AQP1 AQP4 ARFGAP3 ARFGEF1 ARHGEF16 ARHGEF7 ARIH2 ARL1 ARL6IP5 ARL8B ARPC1B ASAH1 ASAP1 ASNS ATF6 ATF7 ATF7IP ATP1B4 ATP2A3 ATP2B3 ATP6V0D1 ATP7A ATP8B1 ATP8B3 AVEN AVIL AVL9 AXIN1 B3GAT1 BAG1 BAHCC1 BANK1 BANP BCAN BCAS2 BCAS3 BCKDK BCL2L2 BCL6 BCORL1 BHLHE41 BHMT2 BIRC5 BIRC7 BLTP1 BMAL2 BMP1 BMP2K BOK BPTF BRS3 BUB3 BUD31 C21orf91 C2CD3 C2CD5 C2orf68 C9 CACNA2D1 CADM4 CALHM2 CALM3 CAMK2A CAMK2B CAMK2N1 CAMTA1 CAPN3 CARD14 CASD1 CASP8 CASZ1 CATSPERG CAV1 CBARP CBX4 CBX7 CCDC102B CCDC106 CCDC28B CCL17 CCNF CCNI CCNL2 CD46 CD53 CD55 CD59 CD99 CDC42EP3 CDC5L CDCA3 CDK12 CDKL2 CDKN3 CDS1 CELSR1 CFAP44 CGRRF1 CHD1L CHD3 CHD4 CHERP CHIC2 CHIT1 CHMP2B CHRDL1 CHRND CHRNE CHST3 CILP CINP CKAP2 CKAP4 CLCA2 CLCN4 CLDN15 CLDN3 CLEC10A CLEC16A CLEC1B CLEC2D CLIC2 CLN3 CLPS CLTCL1 CNGB3 CNKSR1 CNN2 CNTN5 COA1 COBLL1 COG7 COIL COL13A1 COL18A1 COL4A3 COL6A3 COL7A1 COLEC11 COPS5 COX11 COX6A1 COX6B1 CPA2 CPA3 CPT1A CREBL2 CREBZF CRK CRYZ CSF3R CSK CSNK1A1 CSNK1D CSNK1G1 CSPG5 CSRNP2 CST8 CSTA CTDSPL CTSB CUL1 CUL2 CXCL2 CXCR1 CXCR4 CYLD CYP20A1 CYP26A1 CYP26B1 CYP2B6 CYP4A11 CYP4B1 CYTH2 CYTH3 DACH1 DBI DCAF6 DCBLD2 DCUN1D4 DDIT4 DDN DDO DDOST DDX56 DEDD DEGS1 DENND2D DESI1 DGCR6L DHPS DHRS12 DHRS2 DHX29 DHX9 DIAPH2 DKK1 DKK3 DLAT DLEC1 DLG1 DMTF1 DMTN DNAAF1 DNAAF2 DNAJA1 DNAJC11 DNPH1 DOCK3 DOHH DONSON DPF1 DPF2 DPM1 DPT DPY19L1 DRD3 DSC1 DSN1 DSP DVL2 DVL3 DYRK3 DZIP1 E2F5 EBLN2 ECHDC2 EDRF1 EEF2 EIF1B EIF2B2 EIF3F EIF3L EIF4E EIF4E2 EIF4EBP1 EIF6 ELF1 ELK3 ELMO3 EML1 EML2 EMP1 ENAH EPN1 EPPK1 ERAP1 ESR1 ESR2 EVC EVI5 EXOSC10 EXOSC5 EYA3 FABP1 FAF1 FAM13A FAM13B FAM163A FAM3A FANCL FBXO40 FGB FGF3 FKBP15 FMO3 FNBP1 FOXB1 FRMPD1 FRRS1L FUBP1 FZD4 FZD7 GAA GABRA2 GABRA3 GABRB1 GADD45B GALNT10 GANAB GAS6 GBP2 GBX1 GCLC GDF15 GEMIN2 GFAP GIMAP4 GIMAP5 GIPC1 GJA1 GLI3 GMPPA GNAT1 GNB1L GNB5 GOLGA6A GOLGB1 GP2 GPR19 GRIK1 GRK5 GTF2B HAAO HAL HAUS3 HAUS5 HBB HCN2 HCN4 HDAC1 HEPH HEY2 HFE HMBOX1 HS3ST2 HYAL1 IDH3B IDO1 IFITM2 IFT38 IGFBP3 IGFBP4 IGLL5 IL10RB IL11 IL1R1 IL36G IL5RA IMPG2 INHBB INTS12 INTS5 INTS7 INVS IRAK1 IRF3 ISOC2 ITGA2 ITGAM ITGB1 ITGB3 ITGB3BP ITIH1 ITIH2 ITPKA ITPKC ITSN2 JADE2 JAK3 KANK1 KCNA2 KCNB2 KCTD9 KDELR3 KDM4C KDM4D KDM5B KDM6B KHDRBS1 KIAA0408 KIAA0586 KIF1B KIF25 KIN KLC1 KLF10 KLHDC10 KLHDC2 KLHDC3 KLHL24 KLHL27 KLK6 KLK7 KMT2A KRAS KRIT1 KRT16 KRTAP5-9 KSR1 LAMA4 LAMB2 LAMC1 LAPTM5 LARP1 LARP4 LARP4B LDLRAP1 LDOC1 LEPROT LGALS13 LMF2 LPAR1 LPCAT3 LRP12 LRP2BP LRRC8D LZTR1 M6PR MACROD1 MAP3K13 MAP3K8 MAP4K5 MAVS MEA1 MFAP2 MFN1 MFN2 MFSD11 MFSD12 MICALL2 MICU1 MID1 MID2 MIEF1 MIER2 MINK1 MIOS MLANA MLLT11 MLXIPL MMP16 MMP2 MORC1 MORC2 MORF4L2 MPP1 MPP2 MRPS35 MS4A4A MSL3 MTA1 MTF1 MTMR3 MTOR MTR MTRR MYCBP2 MYH6 MYL12A N4BP2L1 NADK NAV2 NBAS NCAM1 NCAM2 NCKAP1 NCKIPSD NCOR1 NDST3 NDUFA7 NDUFAF4 NDUFS4 NEBL NEFL NEK9 NETO2 NFAT5 NGRN NID1 NISCH NMT2 NOLC1 NOTCH2 NOTCH3 NPHP1 NPR2 NPR3 NR0B1 NR1D2 NR3C1 NR4A2 NR4A3 NRAS NRG1 NSUN7 NTRK2 NTRK3 NUAK1 NUDT6 OLFML1 OLFML2B OMP OPN1MW3 OR1E1 OR7A10 OS9 OSBPL8 OSGEPL1 OSGIN1 OTUD7B P2RY13 P2RY14 PAFAH1B1 PAK2 PAPPA2 PARP11 PASK PAX5 PAX6 PBX3 PCK1 PCOLCE PCSK6 PCTP PCYOX1 PCYT2 PDCD6 PDE1C PDE3A PDE4DIP PDE7B PDE8A PDGFRA PDIA6 PDK3 PDP1 PDPR PDSS2 PEG3 PENK PEX16 PFKL PHF7 PICALM PIGC PIGO PIK3C2G PIK3CD PITPNA PITX2 PLAC8 PLAGL1 PLCB1 PLCB4 PLEKHH3 PLGLB1 PLSCR4 PLXNB2 PMEPA1 PMS1 POLA1 POLDIP3 POLE3 POLR2B POLR2C POU2F3 POU3F1 POU4F3 PPEF1 PPFIA3 PPIC PPIG PPP1R14B PPP1R15A PPP2R5B PPP6C PPY PRDX3 PREP PRKAR1A PRKCB PRKCQ PRKCSH PRPF39 PRR36 PRRC2B PRRC2C PRSS16 PRSS53 PRX PSAP PSG4 PSMD6 PSME4 PSPC1 PTCRA PTGER3 PTGER4 PTGIS PTH1R PTK7 PTPN12 PYROXD1 RAB11A RAB22A RAB27B RAB2A RAB35 RAD50 RAG2 RAPGEF1 RBFOX1 RBM14-RBM4 RBM8A RCHY1 RDH11 RECQL RER1 RFC5 RFX7 RIN3 RMI1 RNASE4 RNF126 RNGTT ROS1 RPL18 RPL23A RPLP2 RPS10-NUDT3 RPS23 RPS6KB1 RRAGD RRAS2 RRM1 RRP12 SCEL SCGB1D1 SCGB1D2 SCN11A SCN7A SCN8A SDC1 SDHAF1 SEC24D SELL SEMA3C SEPHS1 SERPINB4 SEZ6L SFI1 SFPQ SFSWAP SFTPB SFTPC SH3BGRL3 SH3GL2 SHOX2 SKAP2 SLC22A11 SLC22A14 SLC25A12 SLC25A22 SLC25A5 SLC4A1 SLC7A11 SLC7A2 SLCO1B1 SMPD1 SNAPC3 SNN SOS2 SPAG1 SPATA1 SPATA2 SPATA31C2 SPATS2 SPCS2 SPICE1 SPRR1A SRSF3 SS18 SST SSX3 SSX4B ST8SIA1 STAM STK10 STX1A STX7 STXBP6 SULT1E1 SUZ12 SYNE1 SYNGR1 SYNJ1 SYT12 TACR3 TAS2R1 TBC1D15 TBC1D2 TBC1D30 TBC1D31 TCF4 TCHH TECPR2 TEX14 TEX2 TFDP3 TFEB TFG TIA1 TIAL1 TIMM17A TLE3 TLR8 TMC6 TMED7-TICAM2 TMED9 TMEM126B TMEM134 TMEM147 TMEM176A TMOD1 TMPRSS2 TMX1 TNC TNFAIP3 TNFRSF10C TNFRSF11A TNFRSF11B TNFRSF12A TNFRSF13B TNFSF10 TNFSF12-TNFSF13 TNFSF14 TNPO3 TOR1B TP53I11 TPD52 TPSAB1 TRADD TRAF4 TREM2 TRIO TRMO TRPS1 TSGA10 TTC12 TTC22 TUBD1 TULP3 TXN2 UBE2A UGT2B4 UPK1A VAV2 VCPKMT WBP4 WDR55 WFS1 WIPF1 WNT2B WNT4 WTAP XYLB YBX3 ZBED2 ZNF154 ZNF202 ZNF236 ZNF264 ZNF334 ZNF354A ZNF365 ZNF460 ZNF471 ZNF480 ZNF580 ZNF614 ZNF668 ZNF671 ZNF74 ZNF804A ZNHIT6 ZSCAN12 ZSCAN16

Column: mmc1.xlsx-DEGs_GSE55235-Symbol
Genes (866): A4GALT AAAS AAGAB AAMP ACP1 ACTR6 ADAM11 ADAM17 ADAM18 ADM2 ADO ADORA1 AFG2B AFP AGK AGRN AHCY AHSG AICDA AKAP8L AKAP9 ALAD ALDH3B1 ALDH6A1 ALG5 ALOX5 AMBP ANAPC13 ANAPC15 ANGPT4 ANGPTL2 ANK1 ANKMY2 ANKRD27 ANKRD28 ANKRD36B ANKZF1 ANO1 ANXA5 ANXA8L1 AP4S1 APBA3 APLP2 APOA2 APOC3 APOH APOL5 AQP1 AQP4 ARFGAP3 ARFGEF1 ARHGEF10 ARHGEF16 ARHGEF7 ARIH2 ARL1 ARL6IP5 ARL8B ARPC1B ASAH1 ASAP1 ASNS ATF6 ATF6B ATF7 ATF7IP ATP1B4 ATP2A3 ATP2B3 ATP6V0D1 ATP7A ATP8B1 ATP8B3 ATP9B AVEN AVIL AVL9 AXIN1 B3GAT1 BAG1 BAG6 BAHCC1 BANK1 BANP BCAN BCAS2 BCAS3 BCKDK BCL2L14 BCL2L2 BCL6 BCORL1 BHLHE41 BHMT2 BIRC5 BIRC7 BLTP1 BMAL2 BMP1 BMP2K BOK BPTF BRD2 BRS3 BTG3 BUB3 BUD31 C21orf91 C2CD3 C2CD5 C2orf68 C9 CACNA2D1 CADM4 CALHM2 CALM3 CAMK2A CAMK2B CAMK2N1 CAMTA1 CANX CAPN3 CARD14 CASD1 CASP8 CASZ1 CATSPERG CAV1 CBARP CBX4 CBX7 CCDC102B CCDC106 CCDC28B CCL17 CCNF CCNI CCNL2 CD46 CD53 CD55 CD59 CD99 CDC42EP3 CDC5L CDCA3 CDK12 CDKL2 CDKN3 CDS1 CEACAM7 CELSR1 CFAP44 CGRRF1 CHD1L CHD3 CHD4 CHERP CHIC2 CHIT1 CHMP2B CHRDL1 CHRND CHRNE CHST3 CILP CINP CKAP2 CKAP4 CLCA2 CLCN4 CLDN15 CLDN3 CLEC10A CLEC16A CLEC1B CLEC2D CLIC2 CLN3 CLPS CLTCL1 CMKLR2 CNGB3 CNKSR1 CNN2 CNTN5 COA1 COBLL1 COG7 COIL COL13A1 COL18A1 COL4A3 COL6A3 COL7A1 COLEC11 COPS5 COX11 COX6A1 COX6B1 CPA2 CPA3 CPT1A CREBL2 CREBZF CRK CRYZ CSF3R CSK CSNK1A1 CSNK1D CSNK1G1 CSPG5 CSRNP2 CST8 CSTA CTDSPL CTSB CUL1 CUL2 CXCL2 CXCR1 CXCR4 CYLD CYP20A1 CYP26A1 CYP26B1 CYP2B6 CYP2D6 CYP4A11 CYP4B1 CYTH2 CYTH3 DACH1 DBI DCAF11 DCAF6 DCBLD2 DCHS2 DCUN1D4 DDIT4 DDN DDO DDOST DDX56 DEDD DEFB4B DEGS1 DENND2D DESI1 DGCR6L DHPS DHRS12 DHRS2 DHX29 DHX9 DIAPH2 DKK1 DKK3 DLAT DLEC1 DLG1 DMTF1 DMTN DNAAF1 DNAAF2 DNAJA1 DNAJC11 DNPH1 DOCK3 DOHH DONSON DPF1 DPF2 DPM1 DPT DPY19L1 DRD3 DSC1 DSN1 DSP DVL2 DVL3 DXO DYRK3 DZIP1 E2F5 EBLN2 ECHDC2 EDRF1 EEF2 EIF1B EIF2B2 EIF3F EIF3L EIF4E EIF4E2 EIF4EBP1 EIF6 ELF1 ELK3 ELMO3 EML1 EML2 EMP1 ENAH EPN1 EPPK1 ERAP1 ESR1 ESR2 EVC EVI5 EXOSC10 EXOSC5 EYA3 FABP1 FAF1 FAM13A FAM13B FAM163A FAM3A FAN1 FANCL FBXO40 FCAR FGB FGF3 FKBP15 FMO3 FNBP1 FOXB1 FRMPD1 FRRS1L FUBP1 FZD4 FZD7 GAA GABRA2 GABRA3 GABRB1 GADD45B GALNT10 GANAB GAS6 GBP2 GBX1 GCLC GDF15 GEMIN2 GFAP GIMAP4 GIMAP5 GIPC1 GJA1 GLI3 GLUD2 GMPPA GNAT1 GNB1L GNB5 GOLGA6A GOLGB1 GP2 GPR19 GPSM3 GRIK1 GRK5 GTF2B HAAO HAL HAUS3 HAUS5 HBB HCN2 HCN4 HDAC1 HEPH HEY2 HFE HLA-DMB HLA-F HMBOX1 HNRNPH1 HNRNPR HS3ST2 HSF1 HYAL1 IDH3B IDO1 IFITM2 IFT38 IGFBP3 IGFBP4 IGLL5 IL10RB IL11 IL1R1 IL36G IL5RA IMPG2 INHBB INTS12 INTS3 INTS5 INTS7 INVS IRAK1 IRF3 ISOC2 ITGA2 ITGAM ITGB1 ITGB3 ITGB3BP ITIH1 ITIH2 ITPKA ITPKC ITSN2 JADE2 JAK3 KANK1 KCNA2 KCNB2 KCTD9 KDELR3 KDM4C KDM4D KDM5B KDM6B KHDRBS1 KIAA0408 KIAA0586 KIF1B KIF25 KIN KIR3DL2 KLC1 KLF10 KLHDC10 KLHDC2 KLHDC3 KLHL24 KLHL27 KLK6 KLK7 KMT2A KRAS KRIT1 KRT12 KRT16 KRTAP5-9 KRTAP9-9 KSR1 LAMA4 LAMB2 LAMC1 LAPTM5 LARP1 LARP4 LARP4B LDLRAP1 LDOC1 LEPROT LGALS13 LMF2 LPAR1 LPCAT3 LRP12 LRP2BP LRRC8D LST1 LZTR1 M6PR MACROD1 MAP3K13 MAP3K8 MAP4K1 MAP4K5 MAPK4 MAVS MEA1 MED16 MFAP2 MFN1 MFN2 MFSD11 MFSD12 MICALL2 MICB MICU1 MID1 MID2 MIEF1 MIER2 MIF MINK1 MIOS MLANA MLLT11 MLXIPL MMP16 MMP2 MOG MORC1 MORC2 MORF4L2 MPP1 MPP2 MRPS35 MS4A4A MSL3 MTA1 MTF1 MTMR3 MTMR9 MTOR MTR MTRR MYCBP2 MYH6 MYL12A MYOM2 N4BP2L1 NADK NAIP NAV2 NBAS NCAM1 NCAM2 NCKAP1 NCKIPSD NCOR1 NDST3 NDUFA7 NDUFAF4 NDUFS4 NEBL NEFL NEK9 NETO2 NFAT5 NGRN NID1 NISCH NMT2 NOLC1 NOTCH2 NOTCH3 NPHP1 NPR2 NPR3 NR0B1 NR1D2 NR3C1 NR4A2 NR4A3 NRAS NRG1 NRL NSUN7 NTAN1 NTRK2 NTRK3 NUAK1 NUDT6 OLFML1 OLFML2B OMP OPN1MW3 OR1E1 OR7A10 OS9 OSBPL8 OSGEPL1 OSGIN1 OTUD7B P2RY13 P2RY14 PAFAH1B1 PAK2 PAPPA2 PARP11 PASK PAX5 PAX6 PBX3 PCK1 PCOLCE PCSK6 PCTP PCYOX1 PCYT2 PDCD6 PDE1C PDE3A PDE4DIP PDE7B PDE8A PDGFRA PDIA6 PDK3 PDP1 PDPR PDSS2 PEG3 PENK PEX16 PFKL PHF7 PICALM PIGC PIGO PIK3C2G PIK3CD PITPNA PITX2 PLAC8 PLAGL1 PLCB1 PLCB4 PLEKHH3 PLGLB1 PLSCR4 PLXNB2 PMEPA1 PMS1 POLA1 POLDIP3 POLE3 POLR2B POLR2C POU2F3 POU3F1 POU4F3 PPEF1 PPFIA3 PPIC PPIG PPP1R14B PPP1R15A PPP2R5B PPP6C PPY PRAME PRAMEF11 PRDX3 PREP PRKAR1A PRKCB PRKCQ PRKCSH PRPF39 PRR36 PRRC2B PRRC2C PRSS16 PRSS53 PRX PSAP PSG4 PSMD6 PSME4 PSPC1 PTCRA PTGER3 PTGER4 PTGIS PTH1R PTK7 PTPN12 PYROXD1 RAB11A RAB22A RAB27B RAB2A RAB35 RAD50 RAG2 RAPGEF1 RBFOX1 RBM14-RBM4 RBM8A RCHY1 RDH11 RECQL RER1 RFC5 RFX7 RIN3 RMI1 RNASE4 RNF126 RNGTT ROS1 RPL18 RPL23A RPLP2 RPS10-NUDT3 RPS23 RPS6KB1 RRAGD RRAS2 RRM1 RRP12 SCEL SCGB1D1 SCGB1D2 SCN11A SCN7A SCN8A SDC1 SDHAF1 SEC24D SELL SEMA3C SEPHS1 SERPINB4 SEZ6L SFI1 SFPQ SFSWAP SFTPB SFTPC SH3BGRL3 SH3GL2 SHOX2 SKAP2 SLC16A1 SLC22A11 SLC22A14 SLC25A12 SLC25A22 SLC25A24 SLC25A5 SLC4A1 SLC7A11 SLC7A2 SLCO1B1 SMARCB1 SMPD1 SNAPC3 SNN SNTB2 SOS2 SPAG1 SPATA1 SPATA2 SPATA31C2 SPATS2 SPCS2 SPICE1 SPRR1A SRSF3 SS18 SST SSX3 SSX4B ST8SIA1 STAM STK10 STX1A STX7 STXBP6 SULT1E1 SUZ12 SYNE1 SYNGR1 SYNJ1 SYT12 TACR3 TADA2A TAP2 TAS2R1 TBC1D15 TBC1D2 TBC1D30 TBC1D31 TCF4 TCHH TECPR2 TEX14 TEX2 TFDP3 TFEB TFG TIA1 TIAL1 TIMM17A TLE3 TLR8 TMC6 TMED7-TICAM2 TMED9 TMEM126B TMEM134 TMEM147 TMEM176A TMOD1 TMPRSS2 TMX1 TNC TNFAIP3 TNFRSF10C TNFRSF11A TNFRSF11B TNFRSF12A TNFRSF13B TNFSF10 TNFSF12-TNFSF13 TNFSF14 TNPO3 TOP3A TOR1B TP53I11 TPD52 TPSAB1 TRADD TRAF4 TREM2 TRIM31 TRIO TRMO TRPS1 TSGA10 TTC12 TTC22 TUBD1 TULP3 TXN2 UBE2A UGT2B4 UPK1A VAV2 VCPKMT WBP4 WDR55 WFS1 WHR1 WIPF1 WNT2B WNT4 WTAP XYLB YBX3 ZBED2 ZNF154 ZNF202 ZNF236 ZNF264 ZNF334 ZNF354A ZNF365 ZNF460 ZNF471 ZNF480 ZNF580 ZNF614 ZNF668 ZNF671 ZNF74 ZNF804A ZNHIT6 ZSCAN12 ZSCAN16

Column: mmc1.xlsx-Potential_targets_of_VTE-Target
Genes (527): ABAT ABCB1 ABCG2 ABL1 ACACB ACE ACHE ACP1 ADAM17 ADCY5 ADORA1 ADORA2B ADORA3 ADRA1A ADRA1D ADRA2A ADRA2B ADRA2C ADRB1 ADRB2 ADRB3 AGTR1 AHR AKR1B1 AKR1B10 AKR1C1 AKR1C2 AKR1C3 ALB ALDH1A1 ALDH5A1 ALK ALOX12 ALOX15 ALOX5 ALOX5AP ALPG ALPL ANPEP AOC3 APH1A APH1B APP AR ASAH1 ASF1A ATM ATP12A ATP1A1 ATR AURKA AURKB AVPR1A AVPR2 AXL BACE1 BACE2 BAD BCHE BCL2 BCL2L1 BDKRB2 BLK BMX BRAF BRD4 BRPF1 BTK C5AR1 CA1 CA12 CA13 CA14 CA2 CA3 CA4 CA5A CA5B CA6 CA7 CA9 CACNA2D1 CALCRL CALM1 CAPN1 CASR CCKBR CCNA2 CCNB1 CCNB2 CCNE2 CCNT1 CCR1 CCR5 CD38 CDC25A CDC25B CDC25C CDC7 CDK1 CDK2 CDK3 CDK4 CDK5 CDK5R1 CDK9 CES1 CES2 CFTR CHEK1 CHRM1 CHRM2 CHRM3 CHRM4 CHRM5 CHRNA7 CHRNB2 CISD1 CLK1 CLK2 CLK3 CLK4 CNR1 CNR2 COMT COQ8B CRHR1 CSF1R CSK CSNK1D CTSB CTSD CTSK CTSL CTSV CXCR1 CXCR3 CYP11B1 CYP11B2 CYP17A1 CYP19A1 CYP1A1 CYP1A2 CYP1B1 CYP24A1 CYP26A1 CYP2C19 CYP2C9 CYP3A4 CYP51A1 DAO DAPK3 DCTPP1 DHCR7 DHODH DNM1 DPP4 DRD2 DRD3 DRD4 DUSP1 DUSP3 DYRK1A DYRK1B DYRK2 DYRK3 EBP EGFR EGLN1 ELANE ENPP2 EP300 EPHA1 EPHA2 EPHA3 EPHA4 EPHA5 EPHA6 EPHA7 EPHA8 EPHB1 EPHB2 EPHB3 EPHB4 EPHX1 EPHX2 ERBB2 ERCC5 ERN1 ESR1 ESR2 F11 F2 F2R FAAH FABP1 FABP2 FABP3 FABP4 FABP5 FASN FBP1 FDFT1 FEN1 FFAR1 FGF1 FGF2 FGR FLT1 FLT3 FLT4 FNTA FNTB FOLH1 FTO FUCA1 FUT7 FYN G6PD GABBR1 GABRA1 GABRA2 GABRA5 GABRB2 GABRG2 GCGR GCK GLRA1 GLS GPBAR1 GPR119 GPR35 GRIN1 GRIN2B GRK2 GRM2 GRM5 GSK3A GSK3B GSTK1 HAO1 HCAR2 HDAC1 HDAC2 HDAC3 HDAC4 HDAC5 HDAC6 HDAC7 HDAC8 HMGCR HMOX1 HPGD HPSE HRH3 HRH4 HSD11B1 HSD11B2 HSD17B1 HSD17B14 HSD17B2 HSD17B3 HSP90AA1 HSP90AB1 HSP90B1 HTR1A HTR2A HTR2B HTR2C HTR3A HTR4 HTR6 HTT ICAM1 IDO1 IGF1R IL2 IL6ST IMPDH2 INSR ITGAL ITGB2 JAK2 KCNA5 KCNMA1 KDM2A KDM3A KDM4A KDM4B KDM4C KDM4E KDM5B KDM5C KDM6B KDR KIF11 KIT LCK LDHA LDHB LIMK2 LNPEP LRRK2 LTA4H LYN LYPLA1 LYPLA2 MAOA MAOB MAP2K1 MAP2K2 MAPK1 MAPK14 MAPK3 MAPK8 MAPK9 MAPKAPK2 MB MCHR1 MCL1 MDM2 MDM4 MET METAP1 METAP2 MGLL MKNK1 MME MMP1 MMP13 MMP2 MMP3 MMP7 MMP8 MMP9 MPO MTNR1A MTNR1B MTOR MVD MYLK NAAA NAT1 NCOR1 NCSTN NEK1 NEK2 NOS2 NOX4 NPC1 NPC1L1 NPY2R NPY5R NR1H2 NR1H3 NR1H4 NR1I3 NR3C1 OPRD1 OPRL1 OPRM1 OXTR P2RX7 PAK4 PARP1 PDCD4 PDE4B PDE4D PDE5A PDE7A PDGFRA PDK1 PFKFB3 PHF8 PIK3CA PIK3CD PIK3CG PIM1 PIM2 PIM3 PLA2G10 PLA2G1B PLA2G2A PLA2G4A PLA2G4B PLA2G5 PLA2G7 PLAA PLAU PLD1 PLG PLK1 PLK3 PNMT POLA1 POLB PPARA PPARD PPARG PPM1B PPP1CC PPP2CA PPP2R5A PREP PRF1 PRKACA PRKCA PRKCB PRKCD PRKCE PRKCG PRKCH PRKCQ PRKCZ PRKD1 PRKD2 PRKDC PSEN1 PSEN2 PSENEN PSMB5 PTAFR PTGER1 PTGER2 PTGER4 PTGES PTGFR PTGIR PTGS1 PTGS2 PTK2 PTK2B PTK6 PTPN1 PTPN11 PTPN2 PTPN22 PTPN6 PTPRC PTPRF QDPR QPCT RAF1 RAMP1 RARA RARB RARG RBP4 REN RET RNASEH1 ROCK1 ROCK2 RORA RORC RPS6KA3 RPS6KA5 RPS6KB1 RXRA RXRB RXRG S1PR1 S1PR3 S1PR4 S1PR5 SCD SCN5A SCN9A SELP SERPINA6 SERPINE1 SHBG SHH SIGMAR1 SLC22A12 SLC22A2 SLC22A6 SLC29A1 SLC47A1 SLC6A2 SLC6A3 SLC6A4 SLC6A9 SLC9A1 SPHK1 SPHK2 SQLE SRC SRD5A2 SREBF2 ST14 STAT3 STS SYK TAAR1 TACR1 TBXAS1 TERT TGFBR1 TGM2 TKT TLR9 TNKS TNKS2 TNNC1 TNNI3 TNNT2 TOP2A TPMT TRAP1 TRPM8 TRPV1 TTR TUBB1 TUBB3 TXK TYMS TYR TYRO3 UGT2B7 VCAM1 VCP VDR VEGFA WEE1 YES1 YWHAG
